Source: Rummagene, which extracts columns of genes from supplementary tables. Genes are given as human symbols even where the study used another organism, and not in the table's order.

Genes (573): EBF3, KIF20A, BHLHE22, EHF, GALNT18, C11orf96, GPR183, NTRK2, NKX3-2, ISL1, FNDC1, SCG2, NCS1, FOLR1, CIMIP1, STX18, SLCO2B1, COMP, SCHIP1, MN1, APOLD1, CSRP1, KCNN3, CLDN1, NWD1, ZFP36, ALDH3B2, ACOX2, FZD7, LAMP5, PECAM1, NKG7, LRRC26, COL8A2, RGS2, BNC2, AKAP12, STRA6, FOSB, CDC50B, RGS1, SLC3A1, GHR, AGTR1, S100A8, LAMA4, MAMDC2, SLC1A1, ILDR1, CH25H, MT2A, FOS, DEPP1, C1orf162, GSN, SORBS1, FMOD, CGN, CCL19, GAS1, AOX1, JAM2, SERPINE2, MPDZ, MMP11, CPE, MT1G, NDP, ASPM, REEP1, HSPB6, CLDN5, EBF2, FXYD6, FILIP1L, RBPMS2, STX19, CCN2, SPARCL1, RXFP1, CAVIN2, A2M, MYH11, DLGAP5, SYNE4, COL12A1, IL6, NNMT, GALNT4, GJB1, PCOLCE2, AOC3, NEXN, CFH, OPTN, EGR1, PSAT1, SGCA, E2F2, ACTC1, C3orf70, KIAA1210, GEM, SELP, OSR1, FMO1, LPP, GFOD1, CCL14, VNN1, GREM1, SYNM, TIPE3, CXCL2, ARHGEF16, TENT5A, GNLY, APCDD1L, BCHE, COL7A1, RAB9B, PRSS8, GPNMB, IL2RB, MEF2C, ELF3, CPXM2, SLC39A6, OCIAD2, RERGL, GRHL2, FGL1, PDE7B, CAVIN1, DPT, TNFAIP3, RGS11, SPRY1, IGFBP5, ENO2, PLAC9, SERPINA5, NFIX, IRAK3, SCRG1, HOXA11, PLA2G10, SSC5D, SRPX, HSD11B1, HEG1, PROM1, LIMS1, LAMC3, PLSCR4, TRPV2, PAEP, VSIG2, ESR1, SPEG, CXCL12, S1PR1, MOGAT1, PODN, ADH1B, BPIFB1, STXBP2, GFPT2, ITGA11, HOXA9, PPP1R3C, SOX17, SELE, APCDD1, SCGB2A2, IRX3, CHRDL2, SLC7A1, TMC4, GLT8D2, CEP55, PROS1, CDC20, SERINC2, ENPP3, PLEKHH1, CTSV, BGN, RAB25, TCEAL2, ECRG4, CNN1, CEBPD, MS4A8, CTSG, GIMAP8, F2RL1, KLK4, FAM180A, TENT5B, CBX7, PIERCE1, CSPG4, KCNMB1, EYA2, GPAT3, PLEKHA4, SMTN, LCN2, SEMA3C, RNASE4, CDK1, CTSF, ADAMTSL2, SERPINE1, MAP7, CFAP144, PDK4, SFRP1, TEKT1, FLNA, ACKR1, FSTL3, HSD17B6, LMCD1, HLA-DQA1, CCDC3, RASD1, HMGB3, NCAPD3, C1QTNF5, FIBIN, PTCH1, EMX2, NIBAN1, ITGA5, SLC30A2, ATP6V1C2, SELENOM, HNF1B, SACK1H, GIMAP1-GIMAP5, TMSB15A, GALNT15, TSPAN1, ZFHX4, ADAMTS1, PBX3, FCN1, SSPN, LY96, FOXL2NB, TMEM47, UGT2B11, CDS1, TMEM37, DES, IGFBP6, PAQR4, PDGFD, THBS1, UCP2, KCTD14, HABP2, CPA3, FOXJ1, PLA2G2A, HOXB8, ACACB, MUSTN1, WWC1, ASRGL1, SLC2A3, RSPH1, C9orf152, UGT2B7, RGS5, CCL21, SLMAP, GSTM3, PDGFRL, DPYSL3, DUSP5, NUP62CL, PTGIS, ASPN, HSD11B2, HP, WNT5A, EDN3, UBE2C, CRYAB, HOXC8, PDLIM3, DCDC2, SPINT2, HBEGF, ABHD17C, RHPN2, VWC2, LIMS3, KRT8, SCGB2A1, ABCA8, IL20RA, ROBO3, SVIL, SLCO2A1, SGCE, BSPRY, C7, HSD17B2, TSPAN18, HLA-DRB3, RERG, AGR3, MARCKSL1, FMO2, MARVELD2, HPN, CLDN10, DOCK11, SLIT2, H2BC5, CLDN3, SPP1, CWH43, STOM, CEACAM1, CD93, EPCAM, TPSAB1, TMEM238, TSPAN7, ATP1A2, MSRB3, SULF1, GADD45B, ACTG2, FAM107A, TCN1, STEAP1, MYOZ3, LEFTY1, MKX, NUAK1, PERP, ADAMTS4, MSX1, FOXF1, MXRA5, CDCA7, PCP4, UGT8, RORB, GPR160, SH3D19, TSC22D3, GPC3, STEAP2, GCNT3, CPVL, PIGR, AGR2, SORCS2, CFB, SFRP2, CDCA5, ANGPTL4, LRATD2, DUOXA1, SLIT3, WNT2, PTGFR, CYP4F12, CCDC146, PTPN3, TPM2, COBL, CCL2, CCDC178, CLDN11, EMCN, THBS2, HAND1, TMEM125, TNFSF12, MATN2, OLFML1, INMT, RHEX, AEBP1, PHYHIPL, IDO1, DACT3, PI16, FAM174B, CCN5, ALDH1A2, MS4A7, SNAP25, RAP1GAP, OLFML2A, FHL2, GAS6, DIO2, MPZL2, MT1F, TACC1, TFCP2L1, LRP1, LTBP2, HDC, LHFPL6, OVOL2, SOCS3, PDZRN4, RARRES2, ACP3, TYMS, GABRP, COL14A1, C4BPA, FOXC1, PLLP, LYVE1, PDE2A, SYNC, HOXB5, COL10A1, ECM1, FZD4, HSPB8, MMP23B, TK1, LIMS2, AQP1, COBLL1, PRSS16, CKS2, CAV1, TSPAN13, MAPK13, VIP, EMP1, KIR2DL3, EGR2, PAX8, MECOM, PLVAP, TRIL, POU5F1B, PLPP2, DDIT4L, DEFB1, JAML, PTGER4, MFAP5, HOMER2, ADGRF5, ADH1A, HOOK1, PAPSS1, COL16A1, PLIN4, RNASET2, CFD, CITED4, HSPA6, CRB3, COXFA4L2, CST1, DUSP1, C3, HOXC4, NGF, ITPR1, CSRNP1, MGARP, LMOD1, THBS4, SHANK3, SLC44A4, SLC25A10, ANO6, ADD2, FGL2, HLA-DPA1, TGFBR3, CALD1, PRRT2, KRTCAP3, POPDC2, ABI3BP, PRKX, LTC4S, MYOM1, MSX2, PHLDB2, FBXO32, NRP2, PRG4, FRZB, IL7R, PLA2G7, CCNB2, FHL1, CYGB, SCNN1A, NCAPG, FOXL2, NKD2, BAIAP2L2, PEMT, PGM5, ABCA6, C19orf33, CYBRD1, GPIHBP1, HOXB7, MGP, SCGB1D4, KRT19, TGFB3, ACTA2, GLS, PRPH, TMEM101, RASSF7, TCF21, TJP3, SLC19A3, GSTO2, ANAPC4, ACSL5, NR4A2, TOP2A, KLF2, TGFBR2, CASQ2, SLPI, RARRES1, MYL9, HERC5, MAL2, VTCN1, TRH, HMGCR, EPAS1, RSPO3, PRELP, MRGPRF, GPT2, MFAP4, CYP2J2, RNASE1, NUSAP1, ITM2A, ZBTB16, CCDC80, CAPS, ELAPOR1, FLNC, CAV2, CDH5, HOXC6, DLX5, SYTL2, CCN1, FABP4, SCGB1D2, ST6GALNAC1, CNDP2
Column: Table_4.xlsx-Supplementary_Table_4_Differen-Supplementary_Table_4_Differentially_expressed_genes_between_ectopic_lesions_and_eutopic_endometrium
Caption: genes were also differentially expressed between ectopic lesions and endometrium samples from patients ( **Supplementary Table 4**)  Click here for additional data file

Genes (156): MYOT, SPOCK1, KCNN3, ACTC1, CRYAB, MSRB3, GPM6B, WFDC1, NR4A1, C3, CNN1, KCNMB1, MAMDC2, FOXF1, FAM107A, SOD3, NR4A2, TENT5B, HSPB8, KLK11, HP, MYH11, DES, PDZRN4, SYNM, TMEM47, CDC20, SLMAP, DUSP5, MYH3, SFRP2, COLEC11, PCP4, PLIN4, PPP2R2B, EBF3, SELE, RGS2, PMP2, RERG, NPL, CDH19, CSPG4, DLK1, SMTN, FOSB, CSRP1, TES, PHLDB2, MMP11, HOXC6, CASQ2, SCHIP1, C1QB, SPEG, KRT19, AMHR2, PI16, TNC, FOXL2, LMOD1, LYZ, NIBAN1, PLAC9, PGM5, IL6, ANKRD33, PTCHD1, MARCKSL1, MAPK13, PI15, HSPB6, CAP2, SIGLEC11, RSPO3, SCRG1, PNCK, NSG1, IFI30, FOS, CPZ, SYNPO2, ADAMTS1, DPT, C1QC, ACTG2, FLNC, MAP3K20, RBPMS2, APOD, ATP1A2, MYLK, MYL9, CYP11A1, MT1M, PDLIM3, APOLD1, SPINT2, PLN, VIP, KLF9, APOE, SLITRK3, SLPI, HMOX1, PCOLCE2, C11orf96, C2, PRUNE2, ECRG4, PNOC, MSLN, NICOL1, PYCR1, APOA1, ASPN, PRPH, SLC22A3, CALB2, REEP1, NEXN, HOXA13, RGS5, FILIP1L, MFAP5, SORBS1, C3orf70, LIMS2, TSPAN2, GSTO2, PDE4D, WNT4, MYOM1, TPM1, POPDC2, GREM1, SPRR2F, ISL1, TACR2, CDH13, APOC1, SGCA, CKB, RERGL, LPP, ADH1A, SHISAL1, FHL1, MASP1, HSD17B6, PDK4, SERPINA5, MTURN, GEM, MYOC, AOC3
Column: Table_3.xlsx-Supplementary_Table_3_Differen-Supplementary_Table_3_Differentially_expressed_genes_between_S1_and_S2
Caption: were significantly upregulated in S1, whereas 39 DEGs were downregulated ( Figure 6A , **Supplementary Table 3**)  Click here for additional data file

Paper: PMC10324653
